Source: Rummagene, which extracts columns of genes from supplementary tables. Genes are given as human symbols even where the study used another organism, and not in the table's order.

Genes (8): A2M, ALB, ATRN, HBA2, HBB, ITIH4, JCHAIN, PLG
Column: animals-15-01604.nxml-Table_6-Gene_Name

Genes (6): ALB, APOB, C9, FGA, FGB, SCN2A
Column: animals-15-01604.nxml-Table_7-Gene_Name

Paper: PMC12153689
